Paper: PMC11729012
Source: Rummagene, which extracts columns of genes from supplementary tables. Genes are given as human symbols even where the study used another organism, and not in the table's order.

Column: mmc1.xlsx-Sheet1-Article_title
Genes (53): SCARF2, NRK, PTPN5, KCNMA1, PPP1R3C, PDLIM3, GLRB, NBEA, ZDHHC15, FLRT2, ADGRB3, FAT3, PRKD1, FBLN5, KLHL4, MAP1B, MPPED2, CNTN1, ARK2C, THSD7B, AGTR1, LTBP1, GAP43, MYLK, MAPK10, RUNX1T1, CRYAB, TRPC4, ZEB1, KCNE4, FERMT2, LPP, PCDH9, NRXN3, POPDC2, TRPC1, EFEMP1, OMD, PLN, PDZRN4, PHLDB2, GFRA2, DGKI, ZNF385D, DPYSL3, CDC42EP3, NEGR1, CFL2, AKAP6, RBMS3, CACNB2, CRTAC1, SSBP2
